Source: Rummagene, which extracts columns of genes from supplementary tables. Genes are given as human symbols even where the study used another organism, and not in the table's order.

Genes (22): ACTN2 ART3 CA3 CORO6 CSRP3 DMD DTNB DUSP29 FABP3 HSPB6 MB MYBPC1 MYL3 MYOM2 MYOM3 NEB NOS1 PHOSPHO1 RBFOX3 TNNI3 TPM3 TTN
Column: jciinsight-9-176383-s089.pdf-0-Protein

Genes (27): ACTN2 CAPN3 CHCHD10 DCTN1 DTNB DUSP29 EDA2R ENO3 ENPP2 FABP3 GPD1 HSPA2 KLHL41 MB MYBPC2 MYL1 MYL11 MYOM2 MYOM3 NEXN NOS1 PTGES2 RGMA SERPINH1 SORBS1 SPINT3 TRIAP1
Column: jciinsight-9-176383-s089.pdf-1-CreaSnine

Genes (31): ADAMTS8 AFM BPIFB1 CALCOCO1 CEP85 CREG1 DDAH1 EDDM3B ENO3 GPT HSPA2 IDI2 IMMT KLHL41 LMNB2 LRCH4 MAD1L1 MSTN NEB NGF NGRN NT5C1A NUDT16 PPP1CC PSMD1 SCAMP3 SLMAP STIP1 TAX1BP1 TRIM21 WASHC3
Column: jciinsight-9-176383-s089.pdf-2-PPP1R9B

Genes (31): ADAMTSL2 AP1G2 AP3S2 CD38 CDC42BPB CORO1A COX6B1 CRACR2A CRHBP EEF1D EIF2AK3 ELAVL4 FARSA FYB1 IGSF9 L1CAM MEGF10 MYOM1 NDUFA5 OPHN1 PAXX PHOSPHO1 PRKG1 RBFOX3 RGMA SDCCAG8 TIMP3 TMPRSS5 TRIM58 VASP WWP2
Column: jciinsight-9-176383-s089.pdf-3-KIF22

Genes (32): AAMDC ASGR1 BCR BIN2 CACNB3 CAPN3 CDKN1A CLIP2 COQ7 CTSD DNAJA2 EHBP1 EIF4G1 ERP44 FGF21 GCC1 IRAG2 JUN LRRN1 MAP2K1 MINK1 NAGK NDUFS6 RBP5 S100A13 SF3B4 SSNA1 TBC1D5 TJAP1 TNIP1 USO1 VAV3
Column: jciinsight-9-176383-s089.pdf-4-SLC39A5

Genes (32): CA14 CD8A CES1 CNTN3 DAB2 DNER DRG2 DSG4 EDA2R FABP4 FIS1 GM2A GOT1 GRHPR GYS1 HDGF ITGB6 KAZN MTIF3 NFE2 NUB1 OGA PDLIM7 PLSCR3 PTPRZ1 TNFRSF12A TNNI3 TOM1L2 TWF2 UBE2B VPS53 YAP1
Column: jciinsight-9-176383-s089.pdf-5-GIPC3

Genes (31): ADAMTSL5 APPL2 ARHGEF12 ATG16L1 AXIN1 AZI2 BACH1 CD14 CLEC4G COL18A1 CRELD1 DGCR6 EFCAB14 EPHA1 EVI5 FKBP5 FRMD4B HARS1 HIP1R LEP MYBPC2 NAP1L4 NEDD4L NGRN PCBP2 PFKFB2 RBPMS2 RGCC SDK2 TNPO1 TRIM5
Column: jciinsight-9-176383-s089.pdf-6-USP28

Genes (32): AP3B1 B4GALT1 CC2D1A CTSZ DDHD2 DGKA DYNLT1 FKBPL FXN GDNF GHR GIT1 HPSE HS6ST2 KLRB1 LYN MAVS MDH1 MESD NARS1 NFU1 NIT2 OTUD7B PCBD1 PDLIM5 PLIN1 SEC31A SEMA3F SERPINA5 SKAP2 TBCA THOP1
Column: jciinsight-9-176383-s089.pdf-7-CMIP

Genes (32): ABHD14B ACSL1 ADAMTS8 AHSG ANXA11 ARHGEF1 BAG6 CALB2 CALCOCO2 DAAM1 DMD EIF4E ERN1 FAM13A GPI HSPA1A INPPL1 MSTN MYH7B MYL4 PALM2AKAP2 PLA2G15 PLEKHO1 RAB33A RAB39B RARRES2 ROBO1 SAXO6 SPAG1 SPRY2 TBCC TRIM25
Column: jciinsight-9-176383-s089.pdf-8-GOT1

Genes (32): ABL1 ABRAXAS2 AMOT BAG3 C1RL CAMSAP1 CD4 CEP20 CETN3 DCUN1D1 EIF4G3 GAPDH HHEX IMPA1 LARP1 LDLR LPL MEPE MINDY1 MPI NUDT5 PLIN3 PPP1R12A PREB RIDA SELPLG SMTN THOP1 TP53I3 USP28 VPS37A YARS1
Column: jciinsight-9-176383-s089.pdf-9-EFHD1

Genes (31): ADA2 CLMP CSF2 CTRL CTSF EIF4B F9 FTCD GATD3 GGT5 GMPR GPC1 GSTA1 IPCEF1 IST1 LAT MECR METAP1D NUDT5 OSMR RABEP1 SFRP4 SLITRK2 SNX9 SULT1A1 TARBP2 TBC1D23 TP73 UBAC1 UFD1 WASF1
Column: jciinsight-9-176383-s089.pdf-10-ENPP6

Genes (32): ACOT13 AMFR APLP1 ASGR2 BPIFB2 CD59 CDC37 DARS1 ELAC1 FGF2 HGS HMGCL IL6R MEGF10 MRPL24 NAA80 NDUFS6 NFX1 PAGR1 PDGFC PECR PHLDB1 PSTPIP2 RILP RRAS RTN4IP1 SGSH SRC TBL1X TNFRSF1A UPB1 USP25
Column: jciinsight-9-176383-s089.pdf-11-APRT

Genes (32): ALPP BID BRAP C1R CD99L2 CMC1 CTBS DBNL DFFA DNM1 ENO1 ESYT2 GGCT GIGYF2 GMFG HHEX MTHFSD MYL1 NAGPA NUP50 PCSK9 PTPN1 REEP4 RHOC SAMD9L SETMAR SH2B3 SSNA1 TDRKH TRIM24 TXLNA YTHDF3
Column: jciinsight-9-176383-s089.pdf-12-PIBF1

Genes (31): AARSD1 ADAM22 ATP1B4 C1orf116 CASP3 CASP8 CEP170 CERT1 CHMP6 CIAPIN1 COL3A1 COL6A3 CPA4 DLG4 DNAJC6 DOK2 FGD3 GBP4 GLRX HGS IGFBP4 ITPRIP MAMDC4 MAX NARS1 PKD2 SERPINF2 SH2D1A SIGLEC8 STXBP1 TACC3
Column: jciinsight-9-176383-s089.pdf-13-TGFBR2

Genes (32): ABL1 ARB2A ARG1 ATXN3 BAG3 BECN1 BMPER CDH3 CEACAM5 DECR1 EREG FST GSTA3 HCLS1 HPCAL1 IVD KCTD5 LAT2 MAP2 NIT1 PAG1 PNMA1 PPP2R5A PRG3 PTPN6 PTS RILPL2 RNASE4 SUSD4 TIMP1 UFD1 ZFYVE19
Column: jciinsight-9-176383-s089.pdf-14-SIL1

Genes (32): ADH1B AHCY ANXA4 ARF6 ARHGAP45 CASP7 CD63 CDNF CLEC4A CLTA ERBB4 GALNT2 GOPC HSD11B1 LATS1 MATN2 MIF NCK2 PDZK1 PGF PROC PRSS8 RANBP1 RBPMS SPART STAT5B STK11 SUSD4 TIMM8A TMED8 UROD VTI1A
Column: jciinsight-9-176383-s089.pdf-15-AK2

Genes (32): BTN3A2 CCL14 CDC37 CFD DDT DUT ERBIN FKBP4 IKBKG IL31RA INHBC INPP5D ITIH4 KHK MAG MOCS2 NUDC OTUD7B OXCT1 PLA2G4A PRKAB1 QDPR RAB11FIP3 REEP4 RICTOR RPE RWDD1 SIGLEC7 SIGLEC9 SPON2 UXS1 VSTM2L
Column: jciinsight-9-176383-s089.pdf-16-AMBP

Genes (29): AK2 AKR1B1 ARHGAP1 CACYBP CCL18 CCN5 CLSTN2 DCTD DNAJB14 ENPP5 GLRX5 GMPR2 GORASP2 IGHMBP2 ITGB1BP2 MCFD2 METAP2 MITD1 PADI2 PBXIP1 PRCP RNASE10 RNASE6 SIRT2 SNX18 STAT5B TMPRSS15 YWHAQ ZFYVE19
Column: jciinsight-9-176383-s089.pdf-17-VTA1

Genes (31): ACAA1 ANXA2 ATP6V1G1 BCL2L1 CCL19 CD40LG CLPP CRYZL1 DCTN2 DNAJC6 ERP44 F11R FSTL3 GGACT GRAP2 HEXIM1 MTUS1 PDCD5 PDZD2 PEBP1 PLXDC1 PPL PRDX5 PTGES2 RNF41 SIAE SOD2 TALDO1 TARS1 TNFRSF1B ULBP2
Column: jciinsight-9-176383-s089.pdf-18-KIFBP

Genes (32): ADAM12 ATOX1 CALCB CD5L CLSTN3 CRKL DOK1 DTD1 EBAG9 FAM3D FXN GCC1 HYAL1 IL32 KRT6C LRRFIP1 MASP1 MPHOSPH8 MVK NDRG1 NGFR PCBP2 PHACTR2 SFRP1 STAMBP SUGT1 TARS1 TBCC TRIM58 VSIG4 ZNRD2 ZNRF4
Column: jciinsight-9-176383-s089.pdf-19-DCTN1

Genes (32): AHNAK ATRN BRDT CASP8 CD177 CDKN2D CHMP1A CPM CSTB DDA1 DNMBP FHIT GMPR2 GPR15LG IGBP1 IMPACT KLK13 LAMP2 LRRC38 MAPKAPK2 MGLL NECTIN1 PCYT2 PDAP1 PDE5A PDIA4 RAD23B SNCA STK11 TIA1 YARS1 ZBTB16
Column: jciinsight-9-176383-s089.pdf-20-FKBP14

Genes (31): AGRN APRT BOLA1 CA6 CCL24 CDH17 CEACAM16 COMMD1 COMT DPY30 ENO2 ERC2 GFRA1 GNAS GUSB HS1BP3 IL1RN ISLR2 KITLG LILRB5 MGMT PARK7 PMM2 SERPINA9 SNAP29 TAB2 TOP2B TXNDC9 VPS4B VTA1 ZP4
Column: jciinsight-9-176383-s089.pdf-21-ICA1

Genes (32): ATOX1 BRK1 C1QTNF9 CA13 CD164 CHP1 CRADD CSF1 DDR1 DLL1 DNAJC9 DTYMK EFNA1 ELAVL4 ERP29 FADD FAM3D FURIN GLB1 HS6ST1 IZUMO1 LAMP1 LDLRAP1 MARS1 PIK3IP1 PRTFDC1 PTPRH SAT1 SERPINB1 SLC28A1 TCTN3 VAMP8
Column: jciinsight-9-176383-s089.pdf-22-IRAK4

Genes (32): AIFM1 ALMS1 ANKRD54 ARFIP1 ATG4A ATXN3 BANK1 CDH15 CELSR2 DCXR DSG4 DTYMK EIF2AK2 HJV IMPACT LACRT NT5C3A OPLAH OXT PHLDB2 PLCB2 POLR2F PRDX3 PRKD2 S100A13 SATB1 SEPTIN8 SNX15 THBS2 TMOD4 VPS37A XIAP
Column: jciinsight-9-176383-s089.pdf-23-DNAJB6

Genes (32): ABHD14B ACY1 ANGPTL3 CCL23 DIABLO DMP1 DNAJB1 EIF5 GLOD4 HDGF IL17C ITIH1 LARP1 LPCAT2 LTBR MAP4K5 NRGN NUCB2 PALM PKN3 PLTP PSMD9 RNF5 SEL1L SERPINB9 SNX15 STK4 TBCA TTR UBXN1 VASN YJU2
Column: jciinsight-9-176383-s089.pdf-24-SUGT1

Genes (32): ACP1 ADGRG1 AKT2 AMN ANXA3 CETN2 CXCL14 CYB5R2 EHBP1 EIF4EBP1 EPHB6 FABP9 FLI1 GIPC2 INHBB MANF MRC1 MXRA8 NFATC1 PIK3AP1 PMVK PRAP1 PRG2 PROCR SERPINA11 SIRT2 SPINT2 SYTL4 TBR1 TCN2 TPD52L2 XCL1
Column: jciinsight-9-176383-s089.pdf-25-DXO

Genes (32): ALDH1A1 APOC1 ATXN2L C1S CASC3 CPB2 DAPP1 DHRS4L2 EIF2S2 GALNT10 GCHFR HS3ST3B1 HSPB1 KLKB1 MIF MKI67 MTDH MYH9 NHERF1 NXPH3 PPME1 PRR5 PTRHD1 RAB27B RAPGEF2 RNF43 ROBO1 SCARB2 STAMBP UPK3BL1 XIAP ZNRF4
Column: jciinsight-9-176383-s089.pdf-26-FBLN2

Genes (32): COL2A1 CRYZL1 CST3 DENR DUOX2 ELN FOXO3 GFOD2 GLOD4 IFT20 IGDCC3 IL18 JPT2 LRRC37A2 MARS1 MPRIP MTHFSD NBL1 NDUFA5 OCLN OSMR PLPBP REN SCT SERPINB9 SLC12A2 SUOX TBCB TIMM8A TNFRSF11A TXN WASHC3
Column: jciinsight-9-176383-s089.pdf-27-PRR4

Genes (30): CKAP4 COL24A1 CRYBB1 DDX25 DNAJA1 DNM3 EIF4G1 GPKOW HBQ1 HDDC2 HRG IGFBPL1 IRAK1 LGALS3 LHPP LRTM2 MORF4L2 MRI1 NDUFB7 NHLRC3 NRTN OPLAH OSM SETMAR SH3GLB2 SNED1 SOD1 SORT1 TGFB1 TPBGL
Column: jciinsight-9-176383-s089.pdf-28-MYCBP2

Genes (32): APOB BTN2A1 C2orf69 C3 CD226 CD300LF CNPY4 CPAP DBN1 EIF2S2 GADD45GIP1 GP6 IL12B METAP2 NSFL1C PAMR1 PLPBP PSME1 PTH1R RNF149 S100A4 S100P SFRP4 SHISA5 SLA2 SPINT1 STK24 SV2A TMOD4 TPD52L2 TRAF2 ZBTB16
Column: jciinsight-9-176383-s089.pdf-29-KRT18

Genes (32): A1BG ACYP1 AGT AMOT ATP6AP2 BECN1 CCDC134 CCER2 CD302 CD34 CDC26 CNP COQ7 CPQ DAPK2 FLI1 HEBP1 IGSF8 IL1A IL1B INPP1 KAZALD1 MAN1A2 MAP4K5 MED18 METAP1D NFKB1 P4HB PPM1F SNCA SPESP1 UBXN1
Column: jciinsight-9-176383-s089.pdf-30-CLGN

Genes (32): ADGRG2 AKR7L AKT1S1 APCS ARHGEF10 BSG CASP2 CD36 CEACAM3 CFH CFP CSNK2A1 CSPG4 CTSO FGF7 FOSB HEXIM1 IL2RB INPPL1 ISM1 KIAA0319 KIF1C MFAP5 PPIB PPP1R2 RARRES1 RNF41 SHBG TMSB10 TNFRSF4 TST VWA1
Column: jciinsight-9-176383-s089.pdf-31-COMMD1

Genes (32): AIF1 ARL2BP ASPSCR1 CA4 CCS CD300A CEP290 CEP43 CNTF CRTAC1 CXCL13 CXCL3 DDX39A DXO EP300 F7 GPC5 GTPBP2 HNRNPUL1 LRIG3 LYZL2 MAPK9 NUCB2 PSME1 RBKS SH3BP1 SLC27A4 SMOC1 STX6 TMEM106A VEGFA YES1
Column: jciinsight-9-176383-s089.pdf-32-CPPED1

Genes (32): APOF CCS COL1A1 COLEC12 EFNA4 ELAC1 ELOB FKBPL FST GHRHR LECT2 LGALS8 LRRFIP1 MGMT NACC1 NME1 NT5C1A OTUD6B PAFAH2 PARK7 PLAT PPP1R2 RBP7 SEPTIN8 SMAD1 SPTLC1 SRP14 STX16 TOMM20 TRDMT1 TXNDC5 VSIR
Column: jciinsight-9-176383-s089.pdf-33-PSME2

Genes (31): ABO BLOC1S3 BRDT C1QL2 CHAD COPE EGFL7 F2 GATA3 HSPG2 ITPA LCAT MEP1B MICALL2 NCAM1 NEDD4L PDGFA PGD PIBF1 POSTN PRKAR2A RP2 SCN4B SERPINE1 SLAMF8 SOD1 TNFAIP2 TNXB TPR UBE2Z ZNF75D
Column: jciinsight-9-176383-s089.pdf-34-SERPINF1

Genes (32): ALDH2 B4GAT1 BGN CAPG CCL17 DCTN2 DLK1 DNAJC21 EGFL7 GGH GIT1 GLI2 GSR GZMB HDGFL2 HMCN2 HSBP1 IL13RA1 ITGB6 LXN MAN1A2 NAP1L4 PDGFB PDIA4 PRDX3 PSMG4 RELT RNASE1 RWDD1 STOML2 TNFRSF21 ZBTB17
Column: jciinsight-9-176383-s089.pdf-35-ASPSCR1

Genes (32): ACRBP ARAF CCN2 CD38 CD74 CHRDL1 DNPH1 ERBB3 FABP5 GRPEL1 IGBP1 LAG3 LTBP3 MTHFD2 NCR3LG1 NELL2 NME3 NUMB PBLD RBM17 RBP1 S100A4 SKAP1 SMAD5 SNAP25 SOD3 SSH3 STIP1 SYT1 TFPI2 USO1 VASN
Column: jciinsight-9-176383-s089.pdf-36-ESAM

Genes (32): ADH4 AK1 AMPD3 C1QBP CA5A CASP10 CCL15 CDH2 DPEP1 ERI1 FNDC1 GET3 GIPC2 IDS IL33R MAX MDGA1 NFU1 PCYT2 PODXL2 PRUNE2 QPCT RP2 SCIN ST6GAL1 STAU1 SWAP70 TGOLN2 TNFSF14 VIM WFDC2 WFIKKN2
Column: jciinsight-9-176383-s089.pdf-37-NOTCH2

Genes (32): ACADSB ADGRD1 BCAN CTSE DHPS F2R FKBP4 FOLH1 GCLM HNRNPUL1 HRC HYAL1 ITGAM KIT MAMDC4 MSRA NEXN NMNAT1 NT5C3A NXPH1 OTUD6B PDIA2 PKLR REG3G RGMB SDCCAG8 SFRP1 SH3GLB2 SIRPB1 TNFSF13 TNN YOD1
Column: jciinsight-9-176383-s089.pdf-38-IGFBP3

Genes (31): AARSD1 ATG4A ATP6V1G1 BRD1 CCDC134 CD109 CDH5 CES3 CFI CRADD CSNK2A1 EFEMP1 FGF16 FKBP7 FRZB GAS2 GNE HK2 MYDGF NDST1 NEFL PAK4 PSMG3 SEL1L ST13 STAB2 STX3 TGFBR1 THTPA TPMT VSTM1
Column: jciinsight-9-176383-s089.pdf-39-ST13

Genes (31): ADAMTS16 BRD1 C1orf56 CHEK2 CLSPN CXCL5 DPT DTX3 EPN1 FBP1 GPC1 HNRNPK HRG ITGA11 JAM3 LACTB2 NUDT10 PER3 PHLDB1 PIK3AP1 PPM1B RAB2B RNASET2 SF3B4 SNRPB2 SOD3 SPP1 STC2 TTF2 UBE2L6 WFIKKN2
Column: jciinsight-9-176383-s089.pdf-40-FGF16

Genes (32): APOC1 BCHE BLMH C1GALT1C1 CAT CHMP1A CYB5A DNAJB2 HAO1 HEG1 HMGCL IFNLR1 IL16 IL17RA IL33R JPT2 KCNC4 LILRA2 LONP1 MAP2K6 MTSS2 MYDGF OXT PROS1 PTRHD1 PYDC1 SCRG1 SERPIND1 SH2D1A SNAP23 TRAF3 YWHAQ
Column: jciinsight-9-176383-s089.pdf-41-CLEC4M

Genes (32): ANGPTL4 APBB1IP APOH ARFIP1 B2M C2orf69 CIRBP CNPY2 CNPY4 DPY30 EIF5 F13B FABP5 IGFBP1 ITM2A LBR LCN15 MCTS1 MTSS1 NECTIN2 NELL1 NOTCH2 PPM1F SEMA3F SESTD1 SLC1A4 SORD SUMF2 TNFRSF10B VCAM1 VSIG10 WNT9A
Column: jciinsight-9-176383-s089.pdf-42-NFX1

Genes (32): ACVRL1 BPIFA2 C1QA CALCA CCN3 CD207 CXCL11 CXCL3 DAND5 DCC DDX1 ECSCR GART GFRAL GPHA2 HAVCR2 IGFBP6 ITGB1 LZTFL1 MORF4L2 NCF2 OBP2B OMD PDIA3 PODXL PPP1R14A PRND PRSS8 RAB37 RANBP2 RPA2 SLMAP
Column: jciinsight-9-176383-s089.pdf-43-NRCAM

Genes (32): AGR2 AZI2 BAIAP2 C8B CASP9 CHAC2 CTF1 DNAJA4 DPP10 EGF ERMAP F9 FKBP1B GP2 IL15RA KCNH2 LGALS9 MRPL52 NACC1 OGFR PLAT PREB RET SERPINA6 STXBP3 TCOF1 TDO2 THRAP3 TIPE2 TOP1 UNC79 VMO1
Column: jciinsight-9-176383-s089.pdf-44-TMED1

Genes (32): ABO ADIPOQ AHNAK2 APOL1 ASGR1 BAG4 BNIP2 CAMSAP1 CBS CD300C CD8A CD99 CLEC1B DYNLT1 EHD3 EIF4E FGFBP1 FSTL1 GABARAPL1 GALNT3 MYL6B PDLIM5 PLXDC2 SLC51B TF THY1 TNXB TRAF2 TYRO3 UROS VWF XG
Column: jciinsight-9-176383-s089.pdf-45-PM20D1

Genes (30): BAMBI CA2 CASP9 CHMP6 CPTP EFHD1 EPHA1 GCNT1 GIPR HGFAC IL22RA1 IL6 ILKAP ITM2A MEGF9 MERTK NAGPA NDRG1 PHACTR2 PLA2G1B PNPT1 PPCDC PRDX6 PSMG3 PTPRN2 SCLY TADA3 TMED4 TRPV3 UMOD
Column: jciinsight-9-176383-s089.pdf-46-SCRIB

Genes (32): AKR1B1 BCL2 CR1 CRLF1 DIPK1C EBAG9 ERCC1 F2R FUOM FUT1 GAD2 GALNT2 LMOD1 LPP LZTFL1 MAPK13 METAP1 MYH9 NFIC OPTC PCDH1 PDCD6 PPCDC RANBP1 RBM17 SCGB3A1 SERPINB1 SERPINI2 SPINK6 SUMF1 TFAP2A YTHDF3
Column: jciinsight-9-176383-s089.pdf-47-FLRT2

Genes (32): AMFR ASRGL1 ATG16L1 CD160 CSNK1D DTD1 FGF5 FMR1 IMPA1 INSL5 KIF20B LMOD2 MAP1LC3A MAP1LC3B2 MEP1B NCAN NFAT5 NPC2 NPTX2 PIKFYVE PTN PXN RIGI SERPINB6 SNU13 SPINK6 TBC1D17 TMED8 TNF TOR1AIP1 TRIM21 WFIKKN1
Column: jciinsight-9-176383-s089.pdf-48-IFT20

Genes (31): ADA2 ADAM9 ADAMTS13 ADM ALDH3A1 BPIFB1 BTD CBLN4 CDC27 CHAC2 CLSTN1 CSF2 DBN1 DFFA DGKZ DNPH1 DUT FLT3LG GNPDA2 HNRNPK IL18BP IL18R1 LAIR2 NTRK2 PECR RABGAP1L RARRES1 SERPINA4 SSC4D TNFSF10 TNN
Column: jciinsight-9-176383-s089.pdf-49-PGA4

Genes (32): ACRV1 AIF1L BACC1 BACH1 C1QTNF5 CANT1 COL4A1 CRYM DNER DPP6 ENOX2 GADD45GIP1 GBP6 GRSF1 GZMA HAGH IL33 KLRD1 MRPS16 MST1 NCAM1 NFYA NUDT15 OGA PCDHB15 PSRC1 PYY SEMA4C SNX5 SUGP1 TAB2 TSPAN15
Column: jciinsight-9-176383-s089.pdf-50-APOE

Genes (32): APOA4 ARL2BP BRSK2 CA12 CA7 CCL3 CD274 CEMIP2 CEP85 CIT DKK4 FLT1 IL36R MECR MMP10 MSMB MYOM1 NAGA NOTCH3 PINLYP PVR RRP15 SAXO6 SERPINA7 SHPK SIGLEC10 SIRT5 SPESP1 TCN2 TEX101 TGFA TREML2
Column: jciinsight-9-176383-s089.pdf-51-ADAMTSL4

Genes (32): AGT AXIN1 AXL BTC CILP CLIP2 CSDE1 CXCL1 DDHD2 EDDM3B EGFLAM ENTPD6 FCN2 GPR37 IL22RA1 IL6 LGALS3BP MFAP3 MRPL52 NFATC3 NMT1 OGFR PEBP1 PPME1 PRKRA PRL RCOR1 RGS10 SCGB1A1 SEZ6L2 STX5 THTPA
Column: jciinsight-9-176383-s089.pdf-52-CD69

Genes (32): ADD1 AGRP ANGPTL2 APEX1 ATP6V1D BRK1 BRME1 CFHR5 CRISP2 ENO1 ERMAP FAM171B FAS GADD45B IGDCC4 IL9 ITPA KEL LDLRAP1 LRP11 MAP3K5 MPRIP MYL4 PACS2 PLA2G2A PON2 PRC1 RECK RILPL2 TSNAX TSPAN1 VASH1
Column: jciinsight-9-176383-s089.pdf-53-PMVK

Genes (31): ANXA5 CCAR2 CCL5 CD2AP CD99 CDC26 CNDP1 CTSC DDC DNAJC9 DNPEP DYNLT3 FUS GFER GTF2IRD1 INSR MFAP3L NFKBIE PALM3 PDGFRA PLA2G10 PRND SDHB SEMA4D SPRING1 ST3GAL1 STX8 TDP1 TMEM106A TP53I3 USP8
Column: jciinsight-9-176383-s089.pdf-54-CEP350

Genes (32): ACYP1 APOBR BCL2L1 BLVRB BNIP3L CD58 CLTA CNTNAP4 CSF3 ENG FETUB FKBP14 GDNF GP1BB GSN IL10 IL13 LTBP3 NIT1 PADI2 PDCD5 PI16 RAD23B RASSF2 SAFB2 SCPEP1 SUGP1 TCL1B TIGAR TPPP3 TREM2 TXLNA
Column: jciinsight-9-176383-s089.pdf-55-CA2

Genes (31): BTLA CCL18 CD300LF CDH1 CLC CPE CWC15 DGKA DNAJB2 DPT FUCA1 GHRHR IDUA ITGA6 LIF LSP1 MSLN NUDC PBXIP1 PECAM1 PRSS53 PRTN3 PSPN RPS10 SCARA5 SRP14 SYAP1 UNG VIM YOD1 ZPR1
Column: jciinsight-9-176383-s089.pdf-56-SERPINB8

Genes (32): ATF2 BOC CACNB1 CCT5 CD2 CD3E CEACAM3 CHGB CHRDL1 CLEC3B CLEC4D CR2 EDIL3 EGFLAM ENPEP GSR HMBS IRAK4 NSFL1C OMG OSCAR PCBD1 PNLIPRP1 PNLIPRP2 PRKD2 RCC1 SCP2 SHH SMS TXNRD1 TYMP ULBP2
Column: jciinsight-9-176383-s089.pdf-57-GLO1

Genes (32): APOBR CCL2 CCND2 CELA2A CXADR DDX53 GJA8 HGFAC IDUA IFNL1 IMPG1 IRAK1 KIR2DL3 KLK3 L3HYPDH LEPR MET MSRA NUB1 OSTN PAK4 PODXL PTPRS RAB6B RPE RRM2B SCRIB SEC31A SPINT3 TALDO1 THPO VASP
Column: jciinsight-9-176383-s089.pdf-58-NFE2

Genes (32): ANGPT1 ARL13B CCNE1 CD209 CPTP CSNK1D DRC8 DTX2 EGFR ERVV-1 FAM20A FKBP7 FOXO1 GFOD2 IL12B LAIR1 LHPP LRFN2 LRRC59 MAPT NCK2 PDGFRB PECAM1 PLA2G4A PODXL2 PON1 RALY RETN SPINK1 TLR4 TNFSF9 UGDH
Column: jciinsight-9-176383-s089.pdf-59-SERPINB6

Genes (32): ACTN4 AGBL2 AHSA1 ATP5IF1 BTN1A1 CD300LG CDON CLEC4D CNGB3 DNM3 FH GLA HSBP1 IQGAP2 KRT19 LAG3 LMNB1 NCR1 PSMD1 PTH RAB6A RASSF2 SIGLEC5 SMARCA2 STAT2 TADA3 TARM1 TBC1D17 THSD1 TMPRSS11D TXNRD1 UROD
Column: jciinsight-9-176383-s089.pdf-60-ACP6

Genes (31): AKT1S1 AMIGO2 AMY2B CASP10 CCN3 CD48 CDC25A CHRDL2 CPM CRIP2 DBI DCXR DNAJC21 FGFBP2 FMNL1 GGT1 GNPDA1 GOLGA3 HIF1A IKZF2 ITGA6 MPIG6B NCAM2 NECAP2 NRP2 OCLN PRSS2 PTPRK SLIT2 TMED10 VTCN1
Column: jciinsight-9-176383-s089.pdf-61-TCL1B

Genes (32): ALDH3A1 CA4 CALY CASP3 CCL26 CCN1 CD164L2 CD6 CDC42BPB CEBPB FRMD7 GBP1 GIGYF2 GMFG HARS1 IL12RB1 IL7 KCNH2 LGALS1 LIF LPO MMP1 NXPH3 PON2 PRAP1 PSAP PTGDS RLN1 SART1 SMC3 TARBP2 THBS4
Column: jciinsight-9-176383-s089.pdf-62-TNFAIP8L2

Genes (32): ACOX1 ACRBP AHSA1 AMOTL2 ANKRA2 BCAT1 C9orf40 CCL23 CHCHD6 COMT EDF1 EGLN1 ELOB ENTPD5 GLP1R GNE HLA-DRA HLA-E HNMT IKBKG IL25 MAVS MN1 OPHN1 PDCD6 SLIRP TIMP4 TNFRSF6B TRIM40 VEGFC VGF WASL
Column: jciinsight-9-176383-s089.pdf-63-TPP1

Genes (32): ADA ATXN2 BLOC1S3 C19orf12 C1QTNF1 CA1 CA14 CALB1 CBLIF CD2AP CEP290 CFHR4 CRELD2 CSF1R CTRB1 DDI2 FABP1 GAST IL11 ITGB7 LETM1 MEP1A NMRK2 PDXDC1 PI3 PRDX6 RPL14 S100A12 SEZ6L SLC44A4 TSNAX ZCCHC8
Column: jciinsight-9-176383-s089.pdf-64-ZNF830

Genes (32): ALDH5A1 ARHGEF10 ASAH2 ATP5F1D DDX1 DSC2 FIS1 FLT3 ICAM3 KIR3DL2 LILRA6 LPP MMP10 MPI NAMPT NLGN1 NOTCH1 PACS2 PILRA PPIE PRTN3 PZP RRM2B SERPINC1 SOX9 TMSB10 TNR VCPKMT VGF VIT WIF1 ZP3
Column: jciinsight-9-176383-s089.pdf-65-CRELD2

Genes (32): ANGPTL4 ASS1 C1QA CCL25 CHGA CINP CXCL12 DNAJB14 ERP29 FGF5 GGCT GLB1 GTF2IRD1 HK2 HSPB1 IL10RA IL1R1 NT5C PBK PCDH17 PPP1R12A PSTPIP2 RAD51 RASA1 ROBO4 SCN3A SHC1 SMAD3 SOD2 TET2 TG VWC2
Column: jciinsight-9-176383-s089.pdf-66-HS6ST1

Genes (32): ARHGEF1 CACNB3 CFHR2 CNP CYP24A1 DNAJB1 GLO1 GRHPR GRP HDAC9 KIAA1549L LILRA5 LRFN2 LY75 MANEAL MAPT MET MUC13 MYO9B PSMD5 REST RSPO3 SCARF2 SCG3 SELENOP SEPTIN7 SERPINI2 TNC TNFSF13B UBE2L6 VEGFD WWP2
Column: jciinsight-9-176383-s089.pdf-67-GH1

Genes (31): ACE ANGPT2 APEX1 ATP6AP2 BRAP CD63 CLASP1 CXCL5 ECHS1 GAGE2A HDGFL2 HGF ILKAP ITGA2 KLK11 KRT14 LACTB2 LILRB4 LRRC37A2 MMP12 MMP9 MRI1 NID2 NPPC PRAME PTEN PTP4A3 RILP SPARCL1 TSPAN1 VNN2
Column: jciinsight-9-176383-s089.pdf-68-FAS

Genes (32): AHSP ANKRD54 APOE APOM BIRC2 CD276 CD7 CHRM1 CXCL13 CYTH3 EIF4EBP1 FGR HMOX2 IL6ST LAMB1 LTB MAP1LC3B2 MAPK9 PON1 PTPRB RAPGEF2 RARRES2 RBP1 SDHB SKIC2 SLIT2 SNX2 SPINK8 TBR1 THBS4 THPO TNFSF13
Column: jciinsight-9-176383-s089.pdf-69-IL5

Genes (30): AKR1C4 ASS1 ATF4 ATP2B4 BMAL1 C9 CCL20 CDC27 CEACAM20 CERT1 CLPS DCTN6 DCUN1D2 EPHA4 HDDC2 IL2RA IL3RA LTA4H MED18 NFKB1 ORM1 PYY S100P SCG2 SEMA6C SIRT1 STX7 USP25 VMO1 ZNF75D
Column: jciinsight-9-176383-s089.pdf-70-DKK1

Genes (32): AGXT AKR1B10 ATP5IF1 BDNF C1QTNF1 CANT1 CD244 CFHR4 CXCL10 ENSA EPS8L2 FSHB GAPDH GORASP2 HBEGF IL9 KLK7 KLRF1 LAMP3 LY9 MCFD2 MNDA NAA80 NAGK NBN NEO1 PAXX PTP4A3 SCN3B TSPAN8 TXNDC15 UROS
Column: jciinsight-9-176383-s089.pdf-71-ECE1

Genes (32): ADAM15 AKT3 ATP1B3 BCAN CD200R1 CEACAM18 CHCHD6 CNST CYB5R2 EDEM2 FAM3C FGF23 HNF1A HRC KLB LRTM1 MAPRE3 MATN2 MIA MICALL2 MITD1 MZT1 NAAA NPM1 PAGR1 PRDX2 PTH1R RNASEH2A ROBO2 S100A11 SLAMF7 VPS53
Column: jciinsight-9-176383-s089.pdf-72-HSPA1A

Genes (32): AIFM1 APLP1 APOD APP AXL CLEC1B CRTAM DBH DDX4 DPP10 ECE1 GET3 H2AP IGDCC3 IL2RA ITGAV KDM3A MYL6B PCARE PNLIPRP1 PROS1 PTPRN2 RPGR SERPINA11 SERPINA6 SIGLEC10 SIGLEC8 SPON1 SPRY2 SYAP1 TNFAIP2 VWA1
Column: jciinsight-9-176383-s089.pdf-73-LATS1

Genes (31): ADAMTS4 AMY2A ANGPTL2 AP2B1 CCN1 CRYGD CTRL FAM20A FOLH1 FOLR1 GAL GLA GP5 IL10 INPP5J ISM2 JCHAIN KLK4 LILRB2 NRCAM NUDT16 OLFM4 PFDN4 PRKRA SORCS2 STX16 TMPRSS11B TPR TTF2 ZNF174 ZNF830
Column: jciinsight-9-176383-s089.pdf-74-SCRG1

Genes (32): ADAMTSL4 ADD1 ANGPTL7 ARB2A CACNA1C CD1C CEACAM1 CPA1 ENDOU FOXO1 GBP2 GFRA2 GID8 GOPC HGF ICA1 IL18RAP IL3RA IL4 LMNB1 MEGF11 PALLD PDP1 PGLYRP1 PLTP PPBP PSME2 RPA2 SCARA5 SEPTIN7 SNX18 STOML2
Column: jciinsight-9-176383-s089.pdf-75-BAG4

Genes (31): ACP6 ADCYAP1R1 CALB2 CD244 CD276 CNPY2 CPLX2 CTRC EHD3 ERVV-1 FDX1 GFRA3 GKN1 IL2RG INSL3 INSL4 JAM2 LEO1 LRP2BP MPO NUMB RCC1 RECK REPS1 S100A14 SCN2B SEMA7A SERPINA7 SH3BGRL2 SUMF1 TXNDC5
Column: jciinsight-9-176383-s089.pdf-76-CBLN1

Genes (31): ABCA2 AMDHD2 AOC3 BRME1 C5 CADPS CD28 CD46 CFH CST7 CUZD1 CXCL6 CXCL8 DAPK2 EIF4G3 ELOA EPO GLRX HIP1R HLA-A LECT2 LRIG1 LSP1 LYPD3 PHYKPL PPT1 PVALB STX3 TCL1A TNFRSF9 TPMT
Column: jciinsight-9-176383-s089.pdf-77-TDRKH

Genes (32): APOA1 ARHGAP1 ATP6V1G2 CD27 CRYM CSF2RA CSH1 CSPG5 EIF2AK2 ESR1 F11 FCRL5 FDX2 GPR101 GRIK2 HAVCR1 IFNL2 IL13RA2 KDM3A LRTM2 MOG PEPD PGM2 PI3 RBM25 RTBDN SERPING1 SEZ6L SIAE STAT2 TLR4 WAS
Column: jciinsight-9-176383-s089.pdf-78-DSCAM

Genes (32): ANG ARG2 CLEC10A DCBLD2 DLL4 FCRL5 IGFBPL1 IL20RA KIR3DL1 KLK15 KLK6 LAYN MCEE NEK7 NME3 PAIP2B PDCD1 PENK PINLYP POLR2A PSMA1 PTPRR PTTG1 REPS1 RICTOR SCGN SMS SPP1 SULT2A1 TFPI TRAF3IP2 ZBP1
Column: jciinsight-9-176383-s089.pdf-79-UMOD

Genes (32): ADAM22 ALCAM ASPN BSG CAPS CRH CSPG5 ENAH EXTL1 FGR GPD1 IFI30 IGF2R IL10RB IL36R IMMT KLRF1 LAP3 LGALS3 LPCAT2 PMCH PTPRF RAB11FIP3 SERPIND1 SHD SLC39A14 SNRPB2 SOWAHA STX8 TLR1 TNFRSF9 TREML2
Column: jciinsight-9-176383-s089.pdf-80-NPR1

Genes (32): ADA AZU1 CASC3 CCDC50 CCT5 CIMIP4 CPB1 CRYBB1 CX3CL1 CYTH3 FCRL2 FGF12 FHIP2A GIMAP8 HPGDS IL19 LPA MMP8 MRPL28 NCS1 NTRK3 OGN PSIP1 PSMC3 SMAD2 SNCG SSC5D STAM TPPP2 TXNDC15 VWC2 ZNF174
Column: jciinsight-9-176383-s089.pdf-81-BSND

Genes (32): ACADM ACVRL1 BST1 CDH17 CLU CRISP3 CSH1 CTNNA1 DEFB118 DIPK2B F11 FAM171A2 FGA FMNL1 GABARAP HJV ICAM1 IL15RA IL25 LBP LCAT MFGE8 NOS3 PLA2G7 SAT2 SFTPA1 SFTPD SMAD2 STK24 TCN1 TNFRSF10B TP53INP1
Column: jciinsight-9-176383-s089.pdf-82-TRDMT1

Genes (32): AIDA CA11 CARHSP1 CCL16 CD300C CD40 CEACAM5 EDAR EPHB4 FEN1 GIMAP8 GZMA HEPACAM2 IGF1 LRP1 LRRN1 MELTF MYO6 NRP2 PDAP1 PNMA1 RAB10 RAB6B RELB S100G SELP SMNDC1 TIE1 TNIP1 VIPR1 VSNL1 ZBTB17
Column: jciinsight-9-176383-s089.pdf-83-BMP6

Genes (31): AOC1 ARSB ATXN2 AZU1 BATF CD200R1 CLINT1 CNTN2 CRIPTO DYNC1H1 FCRL1 FLRT2 FYB1 GRIN2B HMOX2 HRAS HSD17B3 ICAM4 LILRB4 MMP12 NUP50 PARP1 PFKFB2 SDC1 SLC39A14 SNAPIN SOWAHA SPINK2 SSC5D TFF1 VWC2L
Column: jciinsight-9-176383-s089.pdf-84-CD3D

Genes (32): ACOX1 CD84 CELSR2 CRTAM CRYGD CSF2RB FGF3 FOLR2 HTRA2 HYOU1 IL17D IL1RN LTA NOMO1 NOS2 PLXNB3 PPP1R9B PRSS22 QSOX1 RNF168 SCP2 SERPINI1 SPRING1 SSB SSBP1 STX4 TNFRSF12A TNFRSF13C TXK UBQLN3 UPB1 VAT1
Column: jciinsight-9-176383-s089.pdf-85-TLR2

Genes (32): AHSP APOB C9orf40 CBX2 CD2 CEP112 COL18A1 COL4A1 COL6A3 CST7 DKK4 EDNRB ERN1 HIF1A IGFBP7 IGFL4 IL2RG KLK8 KRT6C LSM1 MAN2B2 NFASC NFYA NXPH1 PEPD PFDN4 RTKN2 SMAD3 SMPDL3A TIMD4 TXNDC9 TYRO3
Column: jciinsight-9-176383-s089.pdf-86-TIGAR

Genes (32): ADAM9 AGER BPIFA2 CD72 CHLSN CLEC6A CRNN CSF2RB DNAJB8 EIF4B FCGR3B FGL1 FLT4 HSD11B1 ID4 INSR KIR3DL1 LEO1 LILRA6 LYN MBL2 MCAM MFGE8 MTDH PAFAH2 PGLYRP2 RABEPK RNASE6 TFPI TGFB1 TGM2 ZHX2
Column: jciinsight-9-176383-s089.pdf-87-TYMP

Genes (31): ADAMTSL5 AGXT ASRGL1 ATP1B4 CDON CELA2A DAB2 EIF1AX EPN1 FCRL3 FGF9 GALNT5 GID8 IL7R ITIH3 KLRC1 LBP LHB LPA LUZP2 PCSK7 PGR PPM1B PRSS53 PTPRM SIRPA SNX9 TFF3 TJP3 WARS1 YAP1
Column: jciinsight-9-176383-s089.pdf-88-OSBPL2

Genes (32): AP3S2 BATF CA8 CD248 CD3G CDHR1 CNTN3 CPE CTF1 DOK1 DUSP3 GMPR HEBP1 HSP90B1 IGHMBP2 IL3 INHBC IPCEF1 KLK1 LCP1 LGALS8 LRIG1 MFAP3L NAMPT NCLN NGFR NOTCH3 NTF4 SDK2 SERPINA9 TRIM26 UXS1
Column: jciinsight-9-176383-s089.pdf-89-DDA1

Paper: PMC11383357 (part 1 of 2)
